Gene lists read by software from the paper's tables and supplementary files (Rummagene). Names were converted to human gene symbols, whatever the organism studied; row order is not kept.

Genes (14): P2RX1, P2RX2, P2RX3, P2RX4, P2RX5, P2RX6, P2RX7, P2RY1, P2RY12, P2RY13, P2RY14, P2RY2, P2RY4, P2RY6
Column: cells-09-01047.nxml--Unnamed_1
Caption: on cell surfaces and, substantially, all cells express the purinergic receptors, including the liver (**Table 1**)  Classification of purinergic receptorsA1A2aA2bA3P2X1P2X2P2X3P2X4P2X5P2X6P2X7P2Y1P2Y2P2Y4P2Y6P2Y11P2Y12P2Y13P2Y14

Paper: PMC7226571
